Paper: PMC7275220
Gene lists read by software from the paper's tables and supplementary files (Rummagene). Names were converted to human gene symbols, whatever the organism studied; row order is not kept.

Column: BMRI2020-1761738.nxml--Gene
Caption: morbid genes located in the three regions and their associated diseases are summarized in **Table 2**  Morbid genes in the region of 4p15.2p16.3 and Xp22.31 and the associated diseasesZNF141PIGGPDE6BCPLX1SLC26A1IDUARNF212CTBP1UVSSAFGFR3NAT8LHTTDOK7SH3BP2ADD1LRPAP1ADRA2CMSX1EVC2EVCWFS1HMX1SLC2A9DRD5RAB28NKX3-2CC2D2APROM1TAPT1QDPRSTS
Genes (31): ADD1, ADRA2C, ASPNAT, CC2D2A, CPLX1, CTBP1, DOK7, DRD5, EVC, EVC2, FGFR3, HMX1, HTT, IDUA, LRPAP1, MSX1, NKX3-2, PDE6B, PIGG, PROM1, QDPR, RAB28, RNF212, SH3BP2, SLC26A1, SLC2A9, STS, TAPT1, UVSSA, WFS1, ZNF141
